Paper: PMC12058733
Gene lists read by software from the paper's tables and supplementary files (Rummagene). Names were converted to human gene symbols, whatever the organism studied; row order is not kept.

Column: fimmu-16-1568762.nxml-Table_1-Target_Gene
Genes (13): ACTB, BCL2, CCL1, CDKN1A, CDKN2A, GAPDH, IL6, MIF, PECAM1, PLAUR, SERPINE1, TNFRSF8, VEGFA

Column: fimmu-16-1568762.nxml-Table_1-Gene_name_Aliases
Genes (8): CCL1, CDKN2A, GAPDH, MIF, PECAM1, SERPINE1, TNFRSF8, VEGFA
